Paper: PMC12747540
Source: Rummagene, which extracts columns of genes from supplementary tables. Genes are given as human symbols even where the study used another organism, and not in the table's order.

Column: IMT2-4-e70090-s002.xlsx-S21-Unnamed_2
Genes (580): ABCA6, ABITRAM, ABRACL, ABTB2, ACAN, ACTN4, ACTR8, ADAMTSL4, ADAP1, ADCY3, ADGRA1, AGO3, AGPAT4, AIF1L, AJUBA, AKAP19, AKR1C2, AKT3, AMOT, AMY1A, ANAPC13, ANAPC15, ANK2, ANKH, ANKHD1, ANKRD22, ANKRD36, ANLN, ANO5, ANP32E, ANTKMT, AP5M1, APLP2, APOBEC3G, AQP8, ARF3, ARHGAP10, ARID3A, ARL15, ARL5B, ARMC9, ASB9, ASPA, ASXL2, ATG4A, ATN1, ATP11A, ATP13A2, ATP1A2, ATP1A3, AXIN1, AXL, AZU1, B4GALT3, BAZ1A, BCL9, BCL9L, BEST4, BHLHA15, BRD9, BUB1B, BUD23, C1GALT1, C1QTNF5, C2orf69, C5orf15, C7orf25, C9orf72, CA1, CA13, CA7, CA9, CADM3, CADPS2, CAND2, CASP14, CCDC174, CCL20, CCNT1, CCNYL1, CCPG1, CCR10, CCSER2, CD101, CD209, CD300A, CD320, CD59, CDC26, CDCA5, CDH19, CDH2, CDH3, CDK19, CEACAM1, CEBPB, CEMIP, CEND1, CENPH, CEP131, CEP290, CEP55, CEP85, CEP97, CGAS, CHAF1B, CHI3L1, CHPF2, CKAP2, CMIP, CNKSR1, CNKSR3, COMP, COP1, CORO2B, CPEB4, CRABP1, CRACR2B, CSNK1G1, CSNK1G3, CTDNEP1, CTHRC1, CTNNBIP1, CTU1, DAAM2, DACH1, DAPP1, DBH, DCBLD1, DCLK1, DCUN1D1, DDHD1, DDX31, DDX59, DECR1, DENND11, DENND1B, DHX33, DHX34, DLGAP5, DNAH5, DNMT3A, DOCK6, DPH5, DSC3, DTWD1, EBI3, ECT2, EDEM2, EIF3B, EIF3K, ELANE, ELF3, ELK1, ELL, ENO3, ENPP7, EPHX4, EPN3, EPSTI1, ERCC1, ERCC4, ERI1, ETF1, EXT2, FA2H, FABP6, FAM3B, FANCD2, FAP, FBXL20, FCGR3A, FCN1, FGR, FHL3, FKBP1B, FLVCR1, FMO3, FOXP4, FTSJ1, FXYD1, GAP43, GCG, GFOD1, GGCX, GINS1, GLRX5, GOLGA8R, GOSR2, GPAT4, GPATCH4, GPHRA, GPT2, GRAMD1A, GRHL2, GRPEL2, GSTM5, GTF2E2, GUCA2A, GXYLT1, GYPC, H4C7, HAUS6, HECA, HEMK2, HLTF, HMCN2, HNF1A, HOMER1, HOMER2, HPGDS, HPS3, IBTK, IDH3G, IDO1, IFI44, IFIT1, IFITM1, IFT140, IFT22, IFT25, IGFBP5, IL13RA1, IL1R2, IL23R, INPP5B, ITGA2B, ITGB2, ITPRIPL2, JAGN1, JOSD2, JPH1, JPH2, JUN, KAT8, KCNMA1, KCTD14, KCTD21, KCTD3, KDELR2, KDELR3, KDM5A, KIF14, KIF22, KIF23, KIF5C, KIFAP3, KIT, KLHL22, KLHL9, L3MBTL3, LCAT, LDHA, LGALS9C, LIMD2, LIN54, LOXL2, LPA, LRRC8E, LRRK2, LTBP3, LYVE1, MACC1, MAGED1, MAGOH, MAN2A2, MAP3K6, MAP6, MAPK1IP1L, MAPT, MBD4, MCC, MCEMP1, MCRIP2, MCRS1, MED21, MED22, MED30, MED6, MED7, MED8, MEST, MIMS2, MLF2, MMAB, MMP1, MMP10, MMP3, MRM2, MSMO1, MT1G, MT3, MTCL1, MTURN, MUSTN1, MUTYH, MYH4, MYO7A, NAPA, NBR1, NCAM2, NDC80, NDFIP2, NDUFB8, NECTIN4, NFATC2IP, NFATC3, NGFR, NHERF4, NHSL2, NMRK1, NOL9, NPM1, NR2F2, NR3C2, NRIP1, NSA2, NTM, NUF2, NUMA1, NUP42, OGFOD1, OPA3, OTUD6B, P3H4, PABIR2, PADI4, PALD1, PAN2, PAN3, PARP16, PCMTD2, PCNX3, PDE4D, PEX16, PEX3, PFKFB3, PGLYRP1, PGS1, PHF6, PHLDB1, PIK3R2, PINX1, PITPNC1, PKP1, PLA2G2A, PLCZ1, PLEKHG1, PLEKHS1, PLP1, PMF1, PNISR, PNPLA8, POGK, POLR3E, POLR3GL, POMK, PON2, POP7, PPA2, PPHLN1, PPP1CC, PPP1R12B, PPP2CA, PRAM1, PRIM1, PRKAR1B, PRKCE, PRKCI, PRMT7, PROSER2, PRSS3, PRTN3, PSMB9, PSME2, PTDSS1, PTGS2, PTPRM, PTPRN2, PUM1, PUM2, PUS7L, PWWP2A, PYGM, PYY, R3HCC1, RAB3B, RAB3C, RAB44, RABAC1, RACGAP1, RAMAC, RAP1A, RAP1GDS1, RAPGEF2, RASGRF1, RASGRP2, RBPJ, RBPMS2, REEP4, REEP6, REG1B, REXO4, RGN, RIN1, RIPK2, RNF149, RNF169, ROMO1, ROR2, RP9, RPL10, RPP25, RPP40, RPS10, RPS6KB2, RPUSD3, RUNX1, S100A12, S1PR2, SASH1, SCAP, SCCPDH, SCD, SCG3, SCGN, SCN7A, SDR16C5, SELENOI, SELENOK, SELENON, SERINC3, SERPINB2, SERPINE2, SF3B3, SF3B4, SFRP1, SGTB, SHBG, SHF, SHROOM4, SLC25A32, SLC2A10, SLC35A5, SLC38A2, SLC39A5, SLC41A3, SLC52A2, SLC60A1, SLC6A6, SLC8A1, SLC8B1, SLC9A2, SLMAP, SLX9, SMARCAD1, SMIM1, SMOC1, SMURF1, SNAP25, SNRNP27, SNX11, SNX20, SPC24, SPCS3, SPHKAP, SPICE1, SPPL2B, SQLE, SRPX, SSR3, SST, STARD3, STX11, STX1A, SULF1, SULT1A2, SULT2B1, SYBU, SYN1, SYP, SYT1, SYT7, TACSTD2, TAF10, TAF2, TAPT1, TARS3, TBC1D20, TCEAL5, TCF12, TCF4, TDP1, TEDC2, TENT5A, TESC, THADA, THBS3, THBS4, TIMM8A, TIPE3, TK1, TLCD4, TM7SF3, TMEM161A, TMEM179B, TMEM184C, TMEM201, TMEM63C, TMOD3, TMPPE, TNFRSF14, TNFRSF1B, TNFRSF21, TNFRSF6B, TNS4, TOPBP1, TOX3, TPPP, TRA2A, TRAF5, TREML2, TRIM11, TRIM27, TRIM29, TRMT61A, TSC22D3, TSPAN31, TSPAN9, TTC14, TTC21B, TTC39C, TTI2, TTK, TTYH3, TUBA3C, TUBB1, TUBGCP6, TVP23C-CDRT4, TXN2, UBE2C, UBE2S, UBXN8, UGT1A6, UHRF1, UQCRQ, URB2, USF1, USHBP1, USP3, USP36, USP54, UXT, VCP, VIP, VNN2, VWA2, WASF1, WNT2B, WNT5A, XAF1, XPNPEP2, XTBD1, YIPF2, YOD1, YRDC, ZBTB11, ZBTB21, ZCCHC17, ZCCHC9, ZDHHC8, ZFPL1, ZFTRAF1, ZG16B, ZNF280C, ZNF428, ZNF609, ZNF771, ZNF888, ZSWIM8

Column: IMT2-4-e70090-s002.xlsx-S25-Table_S25_Host_protein_biomarkers_for_A_T_and_early_advanced_stages_of_CRC
Genes (12): AVIL, BANP, BEST2, CLCA4, CWH43, DEFA6, DPH2, FRYL, MED17, MUC2, PRKAA2, VMA22
